Paper: PMC7321885 (part 4 of 6)
Source: Rummagene, which extracts columns of genes from supplementary tables. Genes are given as human symbols even where the study used another organism, and not in the table's order.

Column: mmc2.xlsx-CD4IL2RALO-names
Genes (960): AATF ABHD14A ABHD17B ABHD3 ABI1 ACOT9 ACP5 ACSL5 ACTA2 ACTB ACTG1 ACTN4 ADAM12 ADAT2 ADI1 ADK ADTRP AHSA1 AIM2 AKAP9 AKIP1 ALDH9A1 ALDOA ALG2 AMD1 ANAPC11 ANKRD12 ANKS1B ANP32A ANTXR2 ANXA7 AP1S2 AP2M1 APH1A APLP2 APOLD1 ARF1 ARHGAP25 ARHGDIB ARID4A ARID5B ARL6IP1 ARL6IP5 ARL6IP6 ARLN ARPC1B ARPC2 ARPC3 ARPP19 ARRDC1 ARRDC3 ASCC2 ASH1L ASXL1 ATG3 ATG5 ATOX1 ATP1B1 ATP2B1 ATP5F1E ATP5IF1 ATP5MC2 ATP5ME ATP5MG ATP5MJ ATP5PO ATP6V0E1 ATP6V1B2 ATP6V1F ATP6V1G1 ATRAID AURKAIP1 B2M B3GAT3 BACH1 BANP BARD1 BATF BAX BCAS2 BCL2L11 BEX3 BFSP2 BID BIRC3 BLOC1S2 BLZF1 BNIP3L BRK1 BTG1 BTG3 BTN3A1 BTN3A2 BUB3 C12orf57 C14orf119 C17orf67 C19orf53 C3AR1 C9orf78 CACYBP CADM1 CALM1 CALM2 CALM3 CAPZA2 CARD16 CARHSP1 CASP1 CASP4 CASP8 CAST CBX3 CCDC14 CCDC141 CCDC186 CCDC22 CCDC32 CCDC66 CCM2 CCNDBP1 CCNG1 CCNG2 CCNI CCR6 CCR8 CD164 CD2 CD247 CD27 CD28 CD44 CD46 CD53 CD59 CD7 CD70 CD74 CD79A CD83 CD84 CDC37L1 CDC42 CDC42EP3 CDC42SE2 CDKN1A CDKN1B CDV3 CENPC CENPM CEP44 CEP55 CFAP20 CFDP1 CFLAR CHCHD2 CHD1 CHD2 CHKB CHLSN CHMP2A CHMP2B CHMP3 CHMP5 CHST7 CHURC1 CIAO2B CIRBP CISD2 CKAP2 CKLF CLDND1 CLIC1 CLIP1 CLK1 CLN5 CLN8 CLTA CMTM3 CMTM6 CMTM7 CNBP CNIH1 CNP CNPY2 CNST COA6 COMMD3 COMMD6 COPE COPS9 CORO1B COX14 COX16 COX17 COX4I1 COX5B COX6A1 COX6B1 COX6C COX7A2 COX7A2L COX7C COX8A COXFA4 CPNE2 CRADD CREB3L2 CREM CSGALNACT1 CSGALNACT2 CSK CSNK2B CST7 CSTB CTLA4 CTNNAL1 CTSA CTSC CTSS CUL3 CUL9 CUTA CWC15 CWF19L2 CXCR6 CYCS CYLD CYRIB CYTH2 CYTIP DAZAP2 DCPS DDX18 DDX19B DDX24 DDX27 DDX39B DDX5 DENND10 DERL1 DESI1 DGKE DIP2A DNAJA1 DNAJA2 DNAJB1 DNAJB6 DNAJB9 DNAJC18 DNAJC8 DNPH1 DOCK10 DOK2 DPP7 DTNBP1 DUSP10 DUSP16 DUSP22 DUSP4 DYNC1I2 DYNLRB1 ECH1 EDF1 EED EEF2 EHD4 EIF1 EIF1B EIF2S2 EIF3D EIF3F EIF3G EIF3H EIF3J EIF3K EIF4E EIF5 ELF1 ELOB EMC7 ENO1 ENSA ENTPD1 EPB41 EPM2AIP1 EPSTI1 ERP44 ETV7 EVI2A EVL EXOSC1 EZR F5 FAAP20 FAM184A FAM32A FANK1 FAS FBXO34 FCMR FGL2 FKBP1A FLNB FOXN3 FOXP3 FRMD4B FTH1 FTL FUS G3BP2 GABARAPL1 GABARAPL2 GABPB1 GADD45A GATA3 GBP2 GBP4 GBP5 GCA GCC2 GCHFR GCNT1 GEM GK GLRX GMFG GMPR2 GNB5 GNG8 GON4L GPBP1 GPR108 GPR155 GPR183 GPR82 GPX1 GRAMD4 GRK6 GSPT1 GTF3C6 GXYLT1 GYPC H2BC12 H2BC15 HACD1 HAPLN3 HAT1 HAUS3 HBP1 HCLS1 HDIP1 HERC5 HERPUD1 HEXIM1 HINT1 HLA-A HLA-B HLA-C HLA-DMA HLA-DPA1 HLA-DPB1 HLA-DQA1 HLA-DQA2 HLA-DQB1 HLA-DRA HLA-DRB1 HLA-DRB5 HLA-E HLA-F HLF HNRNPAB HNRNPK HNRNPLL HNRNPR HOOK3 HPGD HPRT1 HPSE HS3ST3B1 HSDL2 HSPA8 HTATIP2 ICA1 ICAM2 ICAM3 ICOS ID3 IDI1 IFI16 IFI6 IFNAR2 IGBP1 IGSF8 IK IKBIP IKZF2 IKZF4 IL10RA IL12RB2 IL18R1 IL1R1 IL1R2 IL21R IL2RA IL2RB IL2RG IL32 IL6R IMP3 ING3 IPCEF1 IQGAP1 IRF1 IRF7 IRS2 ISCA1 ISCU ISG15 ISG20 ISOC1 ISY1 ITM2B JAK1 JAKMIP1 JAZF1 JMY KAT2B KCTD20 KDSR KIF20B KIF5B KMT2E KPNA2 L3MBTL3 LAIR2 LAMP2 LAMTOR4 LAMTOR5 LAPTM4A LAT LAX1 LAYN LCK LEPROT LGALS3 LGMN LIMD2 LMAN2 LMBRD1 LMNA LMNB1 LRPAP1 LRRC32 LRRC8C LSM10 LSP1 LSR LTA4H LTAP1 LTB LYPLA1 LYST MAD1L1 MAGED2 MAGEH1 MALT1 MAN1A2 MAP1LC3B MAP1LC3B2 MAP3K5 MAPK13 MAPK1IP1L MAST4 MAT2B MATR3 MBIP MBTPS1 MDH2 MEAF6 MED21 MED8 MEI1 MESD METTL4 MGST2 MGST3 MIEN1 MIIP MLLT3 MOB1A MORF4L1 MPC1 MRFAP1 MRPL1 MRPL33 MRPL41 MRPL42 MRPL50 MRPL51 MRPL54 MRPL57 MRPS21 MRPS22 MRPS26 MRPS33 MRPS6 MSL3 MT2A MTERF4 MTHFD2 MTMR6 MX1 MYL6 N4BP2L2 NAA50 NABP1 NAGK NAMPT NAPG NBR1 NCF4 NCOA3 NCOR1 NCR3 NDFIP1 NDUFA1 NDUFA11 NDUFA13 NDUFA3 NDUFA5 NDUFA6 NDUFAF3 NDUFB1 NDUFB4 NDUFB7 NDUFB9 NDUFC1 NDUFC2 NDUFS2 NDUFS6 NDUFV2 NECAP1 NECAP2 NEDD9 NEMF NETO2 NFE2L2 NFU1 NIBAN1 NINJ1 NLRP1 NOP10 NOP58 NPC2 NSD3 NSMCE3 NT5C3A NTMT1 NUDC NUDT22 NUDT5 NUMB OAS1 OAZ1 OCIAD2 OPTN OSER1 OST4 OSTM1 OTUB1 OTUD5 OTULINL P2RY10 PABIR1 PABIR3 PAIP2 PAK2 PAPOLA PAPSS1 PARK7 PARP1 PBXIP1 PCSK7 PDCL3 PDE4B PDXK PELI1 PEPD PET100 PFDN2 PFKL PHF19 PHIP PHLDA1 PHPT1 PHTF1 PHTF2 PIK3C3 PIK3R1 PIM2 PIM3 PJA2 PLIN2 PLRG1 PMAIP1 PMF1 PML PNPLA8 POLD4 POLR2F POLR2G POLR2I POLR2J POLR2L PPDPF PPIL4 PPM1G PPM1K PPP1CC PPP1R12A PPP1R2 PPP2CA PPP2R1A PPP2R2B PPP4R3A PRDM1 PRDM2 PRDX1 PRDX2 PRNP PRR13 PRRC2C PSAP PSIP1 PSMA1 PSMA5 PSMB1 PSMB10 PSMB3 PSMB8 PSMB9 PSMC5 PSMD6 PTMA PTP4A1 PTPN2 PTPRC PTPRCAP PTS PTTG1 PYHIN1 R3HDM4 RAB11FIP1 RAB18 RAB1A RAB30 RAB33A RAB4B RAB5A RAB8B RAC2 RAD21 RAP1A RAP1GDS1 RB1CC1 RBBP7 RBKS RBM18 RBM23 RBM5 RBM8A RBX1 RCAN3 RCHY1 RCSD1 RDX REL REXO2 RFK RGL4 RGS1 RHBDD2 RHEB RHOF RHOG RHOH RILPL2 RMDN1 RNF113A RNF145 RNF213 RNF7 RNMT ROMO1 RORA RPL24 RPRD1A RPS26 RPS27L RSBN1 RSBN1L RSF1 RSL24D1 RSRC2 RSRP1 RTKN2 RTN4 RYBP S100A4 S100A6 SAFB2 SAMD9 SAMHD1 SAMSN1 SAP18 SAP30BP SAR1B SARAF SAT1 SAYSD1 SBNO1 SC5D SCAND1 SCP2 SDHA SDHB SDR39U1 SEC11C SEC14L1 SELENOK SELENOW SELL SELPLG SEPHS2 SERBP1 SERF2 SERINC1 SERPINB9 SETD2 SETD7 SF3B6 SFT2D1 SGMS1 SGTB SH2D1A SH2D2A SH3BGRL SKAP1 SKAP2 SKP1 SLAMF1 SLBP SLC16A1 SLC25A38 SLC35E3 SLC3A2 SLC44A2 SLC71A1 SLCO4A1 SLFN5 SMAP2 SMARCA5 SMCHD1 SMIM26 SMS SNAP23 SNAPIN SNRNP35 SNRPC SNU13 SNX17 SNX2 SNX20 SNX5 SOD1 SOX4 SP100 SP110 SPATS2L SPOCK2 SQSTM1 SRGN SRP14 SRPK2 SRRM1 SRSF5 SRSF7 SSU72 STAM STARD7 STAT3 STK17B STK4 STN1 STX11 STX12 STX16 STX5 STX8 SUB1 SUMO1 SUMO2 SURF1 SURF2 SURF4 SUSD3 SVBP SVIP SYAP1 SYF2 SYNE2 SYNGR2 SYS1 SYTL3 TACC3 TAFA2 TAGLN2 TANK TAP1 TARDBP TASL TAX1BP1 TBC1D15 TBC1D4 TBCA TBCC TCEA1 TCEAL4 TCEAL8 TECR TENT5C TEX264 THADA THAP2 THAP4 THEM4 TIFA TIGIT TIMM17A TLE5 TLK1 TM9SF2 TMEM134 TMEM140 TMEM154 TMEM208 TMEM258 TMEM59 TMEM87A TMEM9B TMOD3 TMPO TMSB10 TMSB4X TMUB2 TNFRSF14 TNFRSF18 TNFRSF1B TNFRSF4 TNFRSF9 TNIK TNIP1 TNIP2 TOB1 TOMM22 TOMM7 TOR1AIP2 TPM4 TPP1 TPRKB TRAF1 TRAPPC1 TRAPPC6A TRIB1 TRIB2 TRIM22 TRIM38 TRIR TSC22D3 TSPAN5 TSPYL2 TSR2 TSR3 TTC39C TTN TUBD1 TUT7 TXNDC11 TXNL4A TYMP TZMP1 U2AF1L4 UBALD1 UBC UBE2B UBE2D2 UBE2D3 UBE2K UBE2N UBL3 UBL5 UBQLN2 UBR5 UBXN1 UCP2 UGCG UGP2 UQCR10 UQCRB USP1 USP11 USP15 USP34 USP47 USP48 USP51 UXS1 VAMP5 VAMP8 VAPA VAV3 VCPKMT VMA22 VMP1 VOPP1 VPS13C VPS26A WASHC3 WBP11 WBP2 WDR74 WNK1 WSB1 YIPF4 YIPF6 YPEL3 YWHAB YWHAZ ZBTB1 ZBTB24 ZBTB32 ZBTB38 ZC2HC1A ZC3H12D ZC3H15 ZC3H7A ZCCHC17 ZCCHC9 ZMYM2 ZNF101 ZNF148 ZNF281 ZNF292 ZNF331 ZNF394 ZNF688 ZNF706 ZNF80 ZNHIT1

Column: mmc2.xlsx-CD4ACTIVATED-names
Genes (894): AASDH ABHD14B ABHD18 ABHD5 ACO1 ACTL10 ACTRT3 ADA2 ADAM23 ADISSP ADO ADRB2 AFF1 AHDC1 AHNAK AKIRIN1 ALCAM ALKBH2 AMD1 ANKHD1 ANKRD28 ANKRD36 ANKRD36C ANKRD37 ANKRD42 ANKRD55 ANKS3 ANKZF1 ANXA1 AP3M2 APBA2 APPL2 ARC AREG ARFRP1 ARHGAP15 ARHGEF1 ARID1A ARL4A ARL4D ARL5B ARMH1 ARRDC2 ARRDC3 ATAD3B ATF3 ATF4 ATF5 ATG9B ATM ATP1A1 ATP2B1 ATP8B2 ATP8B3 ATXN2L ATXN7 AUTS2 BACH2 BAG3 BAMBI BAZ1A BBIP1 BBS10 BBS4 BCL10 BCL2A1 BCL6 BCO2 BEND5 BEX2 BHLHE40 BICD2 BICRA BIRC3 BLOC1S3 BRD2 BRD3OS BTBD9 BTG1 BTG2 BZW2 C10orf88 C12orf76 C1orf162 C1orf52 C20orf204 C2CD4D C3orf52 C6orf62 C9orf72 CA5B CACNA1I CALHM6 CAMK1D CAMK4 CAPG CASP2 CBX4 CCDC122 CCDC191 CCDC22 CCDC7 CCL20 CCNL1 CD151 CD226 CD40LG CD44 CD48 CD69 CD83 CDC14A CDC16 CDC34 CDC42EP3 CDK13 CDK8 CDKN1A CDKN1C CDKN2AIP CDKN2D CEBPB CEBPD CEP126 CEP152 CEP20 CEP63 CFAP210 CFAP36 CFH CFL2 CHD2 CHD7 CHMP1B CITED2 CITED4 CKS2 CLEC2B CLK1 CLSTN1 CLU CNTRL COG7 COQ8B CPLANE1 CPSF2 CRABP2 CSKMT CSRNP1 CTPS2 CXCR4 CYB561 CYB561D2 CYCS CYREN DBP DBR1 DCAF10 DCAF16 DCBLD1 DDAH2 DDHD2 DDIT3 DDIT4 DDIT4L DDX3X DDX3Y DDX5 DEDD2 DENND11 DGCR2 DHRS3 DHRS4 DHX34 DIPK1A DIPK2A DIS3L2 DLG1 DNAJA1 DNAJA4 DNAJB1 DNAJB4 DNAJB9 DNM1L DTX3 DUOX1 DUSP1 DUSP2 DUSP6 DVL2 DYNLT3 EEF1A1 EEF1B2 EEIG1 EGR1 EGR2 EGR3 EGR4 EIF1 EIF4A1 EIF4A2 EIF4A3 EMC1 EMP1 ENO2 ENTPD6 EPG5 EPHA4 EPOR ERGIC1 ERN1 ESYT2 ETFRF1 ETNK1 ETV3 EXOC8 FAM13A FAM13B FAM149B1 FAM184B FAM193B FAM199X FAM221A FAM241A FAM43A FAM53C FASTKD3 FAU FBLN5 FBXL16 FBXL8 FBXO32 FBXO33 FBXO42 FGD3 FHL1 FKBP11 FKBP4 FLT3LG FLYWCH1 FOS FOSB FOSL2 FOXJ1 FRYL FSCN1 FTH1 FUS FXYD7 FYCO1 FZD3 G0S2 GAB3 GABPB2 GADD45B GADD45G GAMT GARRE1 GATD1 GKAP1 GLA GLUD1 GLUL GNA13 GPATCH1 GPATCH2 GPBP1 GPD1L GPHN GPM6B GPR171 GPR183 GPR35 GPR75-ASB3 GSTM3 GTF2IRD2B H1-3 H1-4 H2AC11 H2AX H2BC11 H2BC21 H2BC5 H3-3B H3-5 H3C4 H4C16 H4C3 HBEGF HES4 HEXIM1 HIC1 HILPDA HIPK1 HIRIP3 HMGCS1 HNRNPL HNRNPUL2 HOMER1 HSD17B4 HSP90AA1 HSP90AB1 HSPA1A HSPA1B HSPA2 HSPA5 HSPA6 HSPA8 HSPB1 HSPH1 HYPK IBTK ICAM1 ID1 ID2 ID3 IDS IER2 IER3 IER5 IER5L IFI44L IFIT2 IFITM3 IFNG IFRD1 IFT57 IGFBP3 IKZF3 IL2 IL22 IL23A IL4R IL7R ING1 INO80E INPP4B INSIG1 INTS15 INTS6L IP6K1 IQCB1 IQSEC1 IRF1 IRF2BPL ITK JADE1 JMJD6 JRKL JSRP1 JUN JUNB JUND KAT6B KATNAL1 KATNBL1 KCNA3 KDM3A KDM6B KIAA1328 KLF10 KLF2 KLF4 KLF5 KLF6 KLHL15 KLHL6 KLHL8 KLRB1 KLRG1 KMT5C KNOP1 KRABD4 KRT10 LARP4B LDLR LDOC1 LEAP2 LEMD3 LIG3 LMNA LPAR6 LRATD2 LRIF1 LRRC14 LSR LTBP4 LTN1 LY9 LYRM9 MAFF MAL MAN1B1 MAP1LC3B2 MAP3K11 MAP3K13 MAP3K4 MAP9 MAPK8 MARCKSL1 MAT2A MBNL1 MCL1 MCOLN2 MCOLN3 MCUB MED22 MED26 METRN MGAT4A MICA MICB MID1IP1 MINDY2 MKNK2 MLF1 MLXIP MOCS2 MOK MORF4L2 MOSPD2 MPP7 MPZL3 MRPL18 MRPL3 MRTFA MSANTD2 MT-ATP6 MT-ATP8 MT-CO1 MT-CO2 MT-CO3 MT-CYB MT-ND1 MT-ND2 MT-ND4 MT-ND4L MT-ND5 MTG1 MTMR8 MTO1 MTR MTRF1 MTRFR MUC12 MX2 MYADM MYC MYLIP NABP1 NASP NBEAL1 NCK2 NDE1 NELL2 NEU1 NFATC1 NFATC2 NFKBIA NFKBID NFKBIE NFKBIZ NKRF NLRP3 NME4 NMRK1 NOCT NOD2 NOP2 NOP53 NPIPA1 NR3C2 NR4A1 NR4A2 NT5DC1 NUAK2 NUCB2 NUDCD3 NUDT3 NUDT4 NUDT8 NUFIP2 NXF1 OARD1 OBSCN ODF2L OGFRL1 OSBPL2 OSBPL3 OSM OXR1 OXSM P2RY8 PABIR3 PABPC1 PABPC4 PAQR8 PARD6A PARP11 PARP8 PCF11 PCNX1 PCNX2 PDE4C PDIA5 PDLIM2 PDSS2 PER1 PEX39 PFN2 PGLYRP2 PHF14 PHF23 PHLDA1 PHLDA2 PHYH PIAS3 PIBF1 PIK3IP1 PIK3R1 PILRB PIP4K2A PLAC8 PLAUR PLK2 PLK3 PLOD3 PLP2 PNMA1 PNP PNRC1 POLR1F POLR2A POLR2B POMZP3 PPAN PPARG PPP1CB PPP1R10 PPP1R15A PPP1R16B PPP2R3A PPP2R5C PPP2R5E PPP4R1 PPWD1 PRAG1 PRDM1 PRKAR2A PRKCA PRMT9 PRPF19 PRPF3 PRR4 PRRC2A PSD4 PTGER2 PTGER4 PTMA PUS10 PXYLP1 QRICH1 RAB29 RAB3A RABGGTA RABGGTB RADX RALGAPB RAP2B RASA2 RASD1 RASGEF1B RASSF3 RBM11 RBM23 RBM25 RBM39 RBM41 RBM4B RBMS1 RCBTB2 REPS1 RESF1 REV1 RGCC RGS14 RGS16 RGS19 RGS2 RHOB RIC1 RIPK2 RIPOR2 RND1 RNF111 RNF157 RP2 RPL10 RPL10A RPL11 RPL12 RPL13 RPL13A RPL14 RPL17 RPL18 RPL18A RPL19 RPL21 RPL22 RPL23A RPL26 RPL27 RPL27A RPL3 RPL30 RPL31 RPL32 RPL34 RPL35 RPL35A RPL36 RPL36A RPL37A RPL38 RPL41 RPL5 RPL6 RPL7 RPL7A RPL8 RPL9 RPLP0 RPLP1 RPLP2 RPRD1B RPS10 RPS12 RPS13 RPS14 RPS15 RPS15A RPS16 RPS18 RPS19 RPS2 RPS20 RPS21 RPS23 RPS25 RPS27 RPS27A RPS29 RPS3 RPS3A RPS4X RPS5 RPS6 RPS6KA3 RPS6KB1 RPS7 RPS8 RPS9 RRAGD RRP12 RSAD1 RSAD2 RSRP1 RUBCN RUSC1 RWDD3 S100A10 S100A11 SANBR SBDS SCARB2 SCGB3A1 SCML1 SCML4 SCRN3 SCYL3 SDR39U1 SENP7 SERINC5 SERP1 SERPINH1 SERTAD1 SERTAD3 SF1 SFMBT1 SFPQ SGCB SGK1 SHISAL2A SIK1 SIRT1 SIRT5 SKP2 SLC12A7 SLC19A2 SLC20A1 SLC25A22 SLC25A25 SLC25A37 SLC26A2 SLC2A14 SLC2A3 SLC30A7 SLC35A2 SLC35C1 SLC38A2 SLC41A1 SLC66A3 SLF1 SMAGP SMCHD1 SNCA SNN SOCS1 SOCS3 SOD2 SOS1 SOS2 SOWAHD SPAG1 SPAG9 SPART SPICE1 SPINK2 SPRY1 SPRYD3 SREBF2 SRRM2 SRSF10 SRSF3 SRSF5 SRSF7 ST7L STAT3 STIM2 STK26 STK39 STOM STX2 SUN1 SUN2 SWSAP1 SYCE1 TAF4B TAGAP TAMALIN TAMM41 TBC1D19 TBCCD1 TCF7 TCOF1 TEC TECR TENT4A TENT4B TENT5A TERF2 TESK2 TESPA1 TEX261 TFCP2 THEM6 THEMIS THNSL1 THUMPD3 TIMP1 TIPARP TIPIN TLE1 TLE4 TMEM107 TMEM116 TMEM263 TMEM71 TMLHE TMTC3 TNF TNFAIP3 TNFAIP8 TNFRSF10A TNFRSF10B TNFRSF10D TNFRSF12A TNFSF14 TNKS TNRC6B TNRC6C TOB1 TOB2 TOP2A TPT1 TRA2A TRA2B TRIM26 TRIM28 TRIT1 TSC22D2 TSC22D3 TSEN2 TSGA10 TSPAN2 TSPYL2 TUBA1A TUBA1B TUBA1C TUBB2A TUBB4B TUBGCP3 TXLNB TXLNG TXNIP UBB UBC UBE2S UFM1 ULBP2 ULK4 UNC50 UPP1 USP19 USP42 USP53 USP7 UVRAG VIM VMP1 VPS13D VSIG1 WDR75 WNT7A WRN XBP1 XCL1 YJU2B YME1L1 YPEL5 YWHAG ZBTB10 ZBTB16 ZBTB20 ZBTB4 ZBTB40 ZC3H11A ZC3H12A ZC3H6 ZC3HAV1 ZCWPW1 ZDHHC2 ZFAND2A ZFP36 ZFP36L1 ZFP36L2 ZMAT1 ZMAT3 ZMYM4 ZNF10 ZNF160 ZNF165 ZNF22 ZNF248 ZNF250 ZNF253 ZNF254 ZNF296 ZNF33B ZNF395 ZNF419 ZNF441 ZNF512 ZNF548 ZNF585A ZNF586 ZNF620 ZNF626 ZNF627 ZNF677 ZNF689 ZNF700 ZNF703 ZNF785 ZNF792 ZNF821 ZNF83 ZNF90 ZRSR2 ZSCAN18 ZSWIM4 ZW10 ZZZ3

Column: mmc2.xlsx-CD4GZMB-names
Genes (980): ABHD17A ABI3 ABRACL ABT1 ACAA2 ACAP1 ACP1 ACTB ACTG1 ACTR2 ACTR3 ADA ADAM8 ADGRG1 ADRB2 AHI1 AIMP1 AIP AKAP13 AKIRIN2 AKNA AKR1B1 ALDOA ALG5 ALOX5AP ANAPC11 ANAPC16 ANKRD28 ANKRD37 ANP32A ANXA1 ANXA2 ANXA5 ANXA6 AOAH AP2M1 AP2S1 AP3S1 APBB1IP APMAP APOBEC3C APOBEC3G APOBEC3H APRT ARF1 ARF3 ARF5 ARF6 ARHGDIA ARHGDIB ARID4A ARID4B ARL3 ARL4C ARL6IP5 ARL6IP6 ARPC1B ARPC2 ARPC3 ARPC4 ARPC5 ARPC5L ARRB2 ATF3 ATG12 ATP1B3 ATP2B4 ATP5F1B ATP5F1C ATP5F1D ATP5F1E ATP5MC2 ATP5MC3 ATP5ME ATP5MF ATP5MG ATP5MK ATP5PB ATP5PD ATP5PF ATP6AP2 ATP6V0B ATP6V0D1 ATP6V0E1 ATP6V0E2 ATP6V1F ATRAID ATXN1 AUP1 AURKAIP1 B2M BAX BBLN BCAP31 BCL2L11 BHLHE40 BIN1 BIN2 BLOC1S1 BLOC1S2 BLVRA BNIP2 BPGM BRK1 BSG BST2 BUB3 BUD31 BZW1 C11orf58 C12orf75 C1orf21 C9orf78 CALCOCO2 CALM1 CALM3 CALR CANX CAP1 CAPG CAPN2 CAPZB CARD8 CARHSP1 CASP3 CBLB CCDC107 CCDC12 CCDC85B CCL3 CCL4 CCL5 CCNDBP1 CCNH CCSER2 CCT8 CD164 CD2 CD226 CD247 CD2BP2 CD37 CD3D CD3E CD3G CD40LG CD47 CD52 CD53 CD58 CD6 CD63 CD69 CD74 CD82 CD8A CD96 CD99 CDC123 CDC37 CDC42 CDK2AP2 CEBPB CEBPD CELF2 CEP78 CFL1 CFLAR CGAS CHCHD10 CHCHD2 CHCHD5 CHMP2A CHMP4A CHST11 CHST12 CIAO1 CIAO2A CIAO2B CIB1 CISD3 CKLF CLEC2B CLEC2D CLIC1 CLIC3 CLPP CLTA CLTB CLU CMIP CMTM3 CNBP CNOT6L COMMD8 COPE COPS3 COPS8 COPS9 COPZ1 CORO1A COTL1 COX5A COX5B COX6A1 COX6B1 COX6C COX7A2 COX7B COX8A CPNE7 CRBN CREG1 CRELD2 CRIP1 CSF2 CSNK1A1 CSNK1D CSNK2B CST7 CSTB CTDSP1 CTSB CTSD CTSH CTSW CXCL13 CXCR4 CXCR6 CYBA CYBC1 CYC1 CYTH4 D2HGDH DAD1 DAPK2 DBI DCAF7 DCTN2 DDIT4 DDOST DDX46 DECR1 DEF6 DEGS1 DEK DERL2 DGCR6L DGKZ DGUOK DHRS7 DHX36 DIAPH1 DIP2A DNAJA4 DNAJB11 DNAJB14 DNAJB6 DNAJC1 DNAJC7 DOK2 DPP7 DR1 DRAP1 DSTN DUSP2 DUSP4 DUSP5 DYNLRB1 DYNLT1 EAPP EBP ECH1 EDF1 EFHD2 EID1 EIF3I EIF3J EIF3M EIF4A1 EIF4E2 EIF4EBP1 EIF4H EIF5A EIF6 ELOB EMB EMC3 EMC4 EMC7 EMP3 ENO1 ENSA ENTPD1 ERH ERLEC1 ERN1 ERO1A ERP44 ESCO1 ESYT1 ETFA ETFB ETS1 EVL EWSR1 EXOSC9 F2R FABP5 FAM3C FAM50A FASLG FBXO6 FBXO7 FBXW5 FCRL6 FDPS FDX1 FERMT3 FGFBP2 FIBP FIS1 FKBP11 FKBP1A FKBP2 FKBP5 FKBP8 FLNA FMNL1 FNBP1 FRG1 FUT8 GABARAPL2 GABPB1 GADD45B GADD45G GALM GAPDH GCHFR GDE1 GET3 GFI1 GFUS GGA2 GGNBP2 GHITM GLIPR1 GLIPR2 GLO1 GLRX5 GLUL GMFG GNAS GNB1 GNB2 GNG2 GNG5 GNLY GOLGA4 GPR171 GPR65 GPSM3 GRAP2 GRB2 GRHPR GSDMD GSPT1 GSTK1 GSTP1 GTF3A GUK1 GUSB GYG1 GZMA GZMB GZMH GZMK GZMM H1-10 H1-3 H2AZ1 H2AZ2 H2BC12 HAVCR2 HCLS1 HCST HDAC1 HDDC2 HELZ HERPUD1 HEXA HEXB HIF1A HIGD1A HIGD2A HLA-A HLA-B HLA-C HLA-DMA HLA-DPA1 HLA-DPB1 HLA-DQA1 HLA-DQA2 HLA-DQB1 HLA-DRA HLA-DRB1 HLA-DRB5 HLA-E HLA-F HM13 HMGB1 HMGB2 HMGN1 HMGN3 HNRNPA1 HNRNPA2B1 HNRNPA3 HNRNPC HNRNPDL HNRNPF HNRNPK HNRNPM HNRNPUL1 HOPX HOXB2 HP1BP3 HSBP1 HSD17B10 HSD17B11 HSP90B1 HSPA5 HSPA6 IAH1 ID2 IDH2 IDH3G IER2 IFI16 IFI27L2 IFI35 IFI6 IFITM2 IFNG IFNGR1 IGFLR1 IK IL10RA IL12RB1 IL18RAP IL2RG IQGAP1 IQGAP2 IRAG2 IRF1 ISG15 ITGA1 ITGA4 ITGAE ITGAL ITGB1 ITGB2 ITGB7 ITM2A ITM2B JAML JMJD6 JTB JUN KDELR2 KHDRBS1 KIAA0319L KLF13 KLRB1 KLRD1 KLRG1 KMT2A KRAS KRT10 KRT86 KRTCAP2 KTN1 KXD1 LAG3 LAMP1 LAMTOR5 LAP3 LAPTM5 LAT LBH LCK LCP1 LDHA LDLRAD4 LGALS1 LGALS3 LIMD2 LITAF LMAN2 LMO4 LRRC8C LRRFIP1 LSM1 LSM7 LSP1 LY6E LYAR LYPLA1 LYST MAF1 MAGOH MAP2K1 MAP2K3 MAP3K8 MAPK1 MATK MCL1 MDH1 MDH2 MED10 METTL23 METTL9 MGAT1 MICOS13 MIEN1 MIS18BP1 MMP24OS MNAT1 MOAP1 MPC2 MPST MRPL10 MRPL28 MSC MSN MT-CO1 MT-CO2 MT-ND4 MT-ND5 MT2A MTDH MTFP1 MYDGF MYH9 MYL12A MYL12B MYL6 MYO1F MYO1G MYO7A MZT2A MZT2B NAA50 NAP1L4 NARF NBL1 NCOR1 NDUFA1 NDUFA11 NDUFA12 NDUFA13 NDUFA2 NDUFA9 NDUFAB1 NDUFB10 NDUFB11 NDUFB2 NDUFB9 NDUFC2 NDUFS3 NDUFS5 NDUFS7 NDUFS8 NEDD8 NELFCD NENF NIBAN1 NICOL1 NKG7 NKTR NR3C1 NSD1 NSMCE1 NUCLEOLIN NUDT14 NUDT16 OASL OLA1 OPTN ORAI1 OS9 OST4 OSTC OXNAD1 P4HB PAFAH1B1 PAPOLA PARK7 PARP14 PARP8 PATL2 PAXX PBDC1 PCBP2 PCID2 PCSK7 PDAP1 PDCD1 PDCD10 PDCD2 PDCD6 PDCL3 PDE3B PDE4D PDE7A PDIA3 PDIA6 PDZD11 PELO PERP PFN1 PGAM1 PGK1 PHPT1 PIN1 PKM PLAAT3 PLAAT4 PLEKHF1 PLIN2 PLPP1 PLSCR1 PNN POLR1E POLR1H POLR2F POLR2G POLR2J POLR2K POLR3GL POMP PPDPF PPHLN1 PPIA PPIB PPP1CA PPP1R12A PPP1R18 PPP2R5C PPP4C PPT1 PRDM1 PRDX5 PRDX6 PRELID1 PRF1 PRKCB PRKX PRMT2 PRPF40A PRPS2 PRR13 PRSS23 PSENEN PSMA1 PSMA4 PSMA5 PSMA7 PSMB1 PSMB2 PSMB3 PSMB6 PSMB7 PSMB8 PSMB9 PSMC3 PSMC4 PSMC5 PSMD13 PSMD4 PSMD8 PSMD9 PSME1 PSME2 PSMF1 PTMS PTP4A2 PTPN22 PTPN4 PTPN7 PTPRC PTPRCAP PTPRE PTRHD1 PUF60 PYCARD PYM1 RAB18 RAB27A RAB5C RAB5IF RAB7A RAB8B RABAC1 RAC1 RAC2 RALA RALGAPA1 RALY RAP1B RASAL3 RASD1 RASSF5 RBCK1 RBM3 RBM39 RBPJ RBX1 RCN2 RCSD1 REEP5 REL RESF1 REST RGS1 RGS10 RGS16 RGS2 RHOA RHOB RNF115 RNF125 RNF166 RNF167 RNF181 RNF187 RNF19A RNF213 RNF7 ROCK1 RPA2 RPA3 RPL36AL RPN2 RPS19BP1 RPS24 RPS26 RTF1 RTF2 RUNX3 S100A10 S100A11 S100A4 S100A6 S100PBP S1PR4 S1PR5 SAMD3 SAMSN1 SCP2 SDF2 SDHA SEC11A SEC61B SELENOS SELENOT SELPLG SERBP1 SERF2 SET SF3B2 SF3B4 SF3B5 SF3B6 SH2D2A SH3BGRL3 SH3GLB1 SH3KBP1 SHISA5 SIRPG SIRT2 SIT1 SKAP1 SLA SLA2 SLAIN2 SLC16A3 SLC1A4 SLC20A1 SLC25A3 SLC25A39 SLC25A5 SLC27A2 SLC35B1 SLC38A1 SLC3A2 SLC4A7 SLC75A1 SLC7A5 SLF1 SMAD7 SMARCA2 SMARCE1 SMC4 SMCO4 SMIM7 SNAP47 SNF8 SNRPB SNRPF SNU13 SNW1 SNX17 SNX3 SON SP100 SP140 SPAG7 SPCS1 SPCS2 SPCS3 SPG21 SPN SPON2 SPPL2A SPSB3 SPTSSA SQOR SQSTM1 SRGAP3 SRGN SRI SRP14 SRP72 SRP9 SRRM1 SRRT SRSF11 SRSF2 SRSF3 SRSF9 SS18L2 SSBP4 SSR2 SSR4 ST3GAL1 ST3GAL5 STAT1 STING1 STK17A STMN1 STMP1 STRAP STUB1 STX10 STXBP2 SUB1 SUMO2 SUN2 SUPT3H SYTL1 SYTL2 SYTL3 TALDO1 TANK TAP1 TAPBP TAX1BP1 TBC1D10C TBCB TBK1 TBX21 TCF25 TENT5C TERF1 TERF2IP TGFB1 TGIF1 TGOLN2 THEMIS2 TIMM17B TIMP1 TLE5 TLN1 TMA7 TMBIM1 TMBIM6 TMCO1 TMED10 TMED2 TMEM126B TMEM14B TMEM165 TMEM50A TMEM59 TMSB10 TMSB4X TMUB1 TNF TNFAIP3 TNFRSF18 TNFSF10 TOMM5 TOX TPI1 TPM3 TPM4 TPST2 TRA2B TRAF3IP3 TRAF5 TRAPPC1 TRAPPC2L TRAT1 TRIR TRMT112 TSEN54 TSPAN13 TSPAN2 TSPO TUBA4A TUFM TXN TXNDC15 TXNIP U2AF1 UBB UBE2A UBE2E3 UBE2F UBE2K UBE2L3 UBE2L6 UBE2N UBL5 UBXN4 UCP2 UFD1 UPP1 UQCRFS1 UQCRH UQCRQ USB1 USP8 VAMP2 VAMP5 VAMP8 VBP1 VDAC1 VDAC3 VIM VMA22 VPS26A VPS28 VPS29 WAS WASF2 WDR1 WDR54 WDR83OS WIPF1 WNK1 XCL1 XRN1 YARS1 YBX1 YPEL3 YWHAQ YWHAZ ZBP1 ZBTB1 ZC3H12A ZCRB1 ZDHHC24 ZEB2 ZFAND2B ZFP36L2 ZFYVE28 ZNF207 ZNHIT1 ZNHIT3

Column: mmc2.xlsx-CD4GZMK-names
Genes (966): AARSD1 ABCG1 ABI3 ABLIM1 ABR ACAP1 ACSL3 ADA2 ADAT1 ADNP2 ADRB2 AGL AGO2 AGPAT4 AHNAK AKAP7 AKIRIN1 AKNA AKR1B1 ALOX5AP AMD1 ANKRD13D ANKS1A ANXA1 ANXA5 AOAH AP2B1 AP3S1 AP5M1 APBA2 APBB2 APMAP APOBEC3C APOBEC3F APOBEC3G APOBEC3H APOL2 ARAP2 ARFGAP1 ARFIP2 ARHGAP26 ARHGAP30 ARHGAP35 ARHGAP4 ARHGAP45 ARHGDIA ARHGEF1 ARL4D ARL6IP1 ARPC5L ARRB2 ASF1A ASH2L ASNSD1 ATF3 ATG101 ATG12 ATG2A ATP1A1 ATP1B3 ATP2A3 ATP5F1E ATP5IF1 ATP5MJ ATP8A1 ATP9A ATXN1 ATXN1L AUTS2 AZI2 B2M B3GAT1 B3GNT2 B4GALT3 B4GALT4 BCL11B BCL2A1 BHLHE40 BICD1 BICDL1 BID BIK BLVRA BPGM BRD10 BRD2 BRD7 BTBD1 BTG2 BTN3A1 BTN3A3 BUB3 C12orf75 C1orf21 C1orf35 C1orf52 C6orf62 CALCOCO1 CALM1 CALM2 CALR CARHSP1 CASP3 CASP4 CAV1 CBLB CBR1 CBX4 CBX8 CCDC14 CCDC93 CCL23 CCL3 CCL4 CCL4L1 CCL4L2 CCL5 CCNA2 CCNL1 CCPG1 CCR2 CCR5 CCSER2 CD200R1 CD27 CD300A CD3D CD3E CD44 CD47 CD48 CD52 CD6 CD69 CD74 CD81 CD84 CD86 CD8A CD8B CD99 CDADC1 CDC42EP3 CDCA4 CDK2AP2 CDK5RAP1 CDKN2AIP CDKN2C CEBPD CEMIP2 CENPC CENPF CENPN CFL1 CHI3L2 CHORDC1 CHPT1 CHRAC1 CHST12 CKAP2 CKS2 CLDND1 CLEC2B CLIC3 CLK3 CLU CMC1 CMC2 CNIH4 CNN2 CNOT2 CNOT6L CNPPD1 CNPY3 COG7 COPS3 CORO7 COTL1 COX7B CPD CPNE7 CPQ CPT1A CRIP1 CRK CRTAM CRYZ CST7 CTSD CTSW CWF19L2 CXCR3 CXCR4 CXCR5 CYBA CYSTM1 CYTH1 CYTH3 DCUN1D5 DDAH2 DDIT3 DDX3Y DDX5 DDX52 DDX6 DENND2D DERL2 DGKZ DHX36 DIP2A DKK3 DNAJA1 DNAJB1 DNAJB11 DNAJB6 DNAJB9 DNAJC1 DNAJC25 DNAJC5 DNMT1 DNTTIP2 DOCK8 DPF2 DPP8 DRC9 DTHD1 DUSP1 DUSP2 DUSP4 DUSP5 DUSP6 DYNLL2 DZIP3 EEIG1 EGLN2 EGR1 EIF1 EIF1AY EIF2B4 EIF4A1 EIF4A2 EIF4EBP1 EIF5 ELF1 ELMO2 ELOVL4 EMB ENC1 ENDOD1 ENDOG EOMES EPHA4 EPOR ERAP1 ERF ERN1 ERO1B ETF1 ETS1 ETV3 EVI2B EVL EXOC2 EXOSC9 F2R FABP5 FAM177A1 FAM53C FAM8A1 FANCA FASLG FAU FBXO25 FBXO32 FBXO33 FBXO44 FBXO7 FBXW7 FCGRT FGD3 FGF22 FGFBP2 FHIP2A FKBP2 FKBP4 FLOT1 FMR1 FOSB FRYL FUS FYN GABARAPL2 GALNT1 GALNT11 GBP3 GCH1 GCLM GFPT1 GGA2 GIMAP1 GIMAP2 GIMAP4 GIMAP5 GIMAP6 GIMAP7 GLIPR2 GMNN GNAO1 GNGT2 GNPTG GPN3 GPR132 GPR183 GPR65 GPS2 GPSM3 GRK2 GSK3A GSTP1 GTF2B GTPBP1 GTPBP8 GUK1 GYG1 GZMA GZMB GZMH GZMK GZMM H2AX H2AZ1 H3-3B HAGHL HAVCR2 HCST HDDC2 HECA HELZ2 HERPUD1 HERPUD2 HIVEP2 HLA-A HLA-B HLA-C HLA-DMA HLA-DMB HLA-DPA1 HLA-DPB1 HLA-DQB1 HLA-DRA HLA-DRB1 HLA-DRB5 HLA-E HLTF HMGA1 HMGB1 HMGB2 HMGXB3 HMOX1 HNRNPLL HSD17B7 HSP90AA1 HSP90AB1 HSP90B1 HSPA5 HSPA6 HSPA8 HSPD1 HSPE1 HYCC2 IARS2 ID1 IDH1 IDH2 IDH3B IDI1 IDS IER2 IFFO1 IFI30 IFIT2 IFITM2 IFNG IFNGR1 IFRD1 IFT25 IGF2R IGFBP2 IL10 IL10RA IL15 IL16 IL18RAP ILKAP ING2 INO80C INPP5D INSIG1 INTS12 IQGAP2 IQSEC1 IRAG2 IRAK1 ISG20 ISG20L2 IST1 ITGA1 ITGA4 ITGA5 ITGAL ITGB2 ITM2A ITM2C ITPRIP JMJD6 JPT1 JUND KANSL2 KBTBD8 KDELR2 KDM2A KDM3B KDM7A KIAA0040 KIAA0232 KIAA1191 KIAA1586 KIF13B KIF21A KLF12 KLF3 KLHDC4 KLHL18 KLRG1 KMT2A KMT2D KPNA2 KRR1 KRTCAP2 LAG3 LAMTOR4 LARP7 LBH LBR LCP1 LDHA LEPROTL1 LIG1 LITAF LIX1L LMBR1L LMNA LMNB1 LPCAT1 LRIG1 LUC7L3 LY9 LYAR LYSMD2 LYST MAFF MAFK MANF MAP3K13 MAP3K8 MAP4K4 MAPK1 MAPRE2 MARCKSL1 MATK MAZ MCL1 MDN1 MECP2 MED19 MED21 MED26 MED28 MED30 MEF2D METAP2 METRNL MGST3 MIB2 MIDN MKNK2 MLF1 MLLT3 MOB4 MON1B MORF4L2 MPZL3 MRPL10 MS4A1 MSMO1 MT-CO2 MT-CO3 MT-CYB MT-ND1 MT-ND4 MTCH1 MTFP1 MTX2 MVB12B MVD MX2 MXD1 MYADM MYH9 MYL12A MYL12B MYNN MYO1F MYO6 NAA50 NCF1 NCOA1 NCOR1 NDUFA3 NDUFAF4 NDUFAF7 NDUFS5 NELFCD NEU1 NFATC2 NFATC3 NFKBID NFYB NIN NINJ2 NIP7 NIPA2 NIPBL NKAP NKG7 NKRF NKTR NMD3 NOC2L NOTCH1 NR4A1 NR4A2 NR4A3 NRBF2 NRDE2 NSMCE4A NT5C3A NUB1 NUCB2 NUCLEOLIN NUDT1 NUDT16L1 NUFIP1 NUS1 NXT1 OASL OAT OAZ1 OFD1 ORAI1 OSBPL2 OST4 OTULIN OTULINL P2RY8 PACSIN1 PAF1 PAFAH1B1 PAIP1 PAPOLA PARD6A PARP14 PARP15 PARP4 PARP8 PATL2 PAXX PCBD1 PCMT1 PCNX2 PDCD1 PDCD4 PDE4D PDE4DIP PDIA3 PDLIM1 PDP1 PELO PER1 PFN1 PGGHG PGRMC2 PHKG2 PHYKPL PIK3CD PIK3CG PIK3R1 PILRB PIP4K2A PITPNC1 PKN2 PLAAT2 PLAAT3 PLAAT4 PLCG2 PLEK PLEKHO1 PLK3 PLXDC1 PMF1 PNO1 PNRC1 POGLUT1 POLG POLR2K POLR3H PPAN PPDPF PPP1R14B PPP1R16B PPP1R2 PPP2R2B PPP2R5C PPP3CA PPP4R3B PRDM4 PRELID3B PREPL PRF1 PRKACB PRKAG2 PRKD3 PRKRIP1 PRKX PRPF38B PRR14 PRR5L PRSS23 PSENEN PSMA7 PSMB9 PSME1 PSTPIP1 PTGDR PTK2B PTP4A2 PTPN7 PTPRC PTPRCAP PTPRE PTTG1 PVRIG PYCARD PYHIN1 RAB18 RAB1A RAB27A RAB29 RABAC1 RALGAPA1 RANBP2 RAP2B RARA RASA3 RASAL3 RASGEF1B RBBP6 RBM25 RBM39 RBM4 RBM8A RBSN RC3H1 RCAN2 REEP5 RERE RESF1 RGCC RGS1 RGS2 RHBDF2 RHOF RINL RLIG1 RMP64 RNASE6 RNF125 RNF139 RNF166 RNF168 RNF19A RNF19B RNF213 RNF214 RNF25 RNF5 RNF7 RNMT RNPC3 RPF1 RPL13A RPL23A RPL27A RPL28 RPL31 RPL36AL RPLP2 RPS14 RPS15 RPS15A RPS24 RPS27 RPS28 RPS29 RPS3 RRBP1 RRP1 RSPRY1 RSRC2 RSRP1 RTL8C RUNDC1 RUNX3 S100A10 S100PBP S1PR4 S1PR5 SACK1D SAFB SAMD3 SAMD9L SAP18 SAT2 SBDS SCAF11 SCAMP4 SCAPER SCRN2 SDCBP SDF2L1 SEC22C SEC61B SEC62 SELENOK SELENOS SEMA4A SEMA7A SENP7 SERF2 SERP2 SERTAD1 SERTAD3 SESN2 SETD2 SETD3 SETX SF3A2 SF3B2 SH2D1A SH3BGRL3 SH3GL1 SHFL SHISA5 SHISAL2A SIK1 SIPA1 SIRAL2 SIRT2 SKI SKIL SLA SLA2 SLAMF6 SLAMF7 SLBP SLC1A5 SLC20A1 SLC25A33 SLC25A4 SLC27A2 SLC2A1 SLC2A8 SLC38A1 SLC38A2 SLC66A3 SLC75A1 SLC7A5 SLF1 SMAD4 SMAD7 SMARCA5 SMIM43 SMIM8 SMYD2 SNAPC2 SNRPD2 SNRPN SNX18 SP3 SPATA2L SPICE1 SPON2 SRCAP SRGN SRRM1 SRRT SRSF2 SRSF7 SS18L2 SSR4 SSX2IP ST3GAL5 ST6GALNAC6 ST8SIA1 ST8SIA4 STAG2 STARD3NL STK17A STK4 STMN1 STMN3 STOM STT3B STX11 SUB1 SUCO SUN2 SUPT3H SURF2 SYNE1 SYNE2 SYTL2 SYTL3 TACC1 TAF1B TAF7 TAGAP TAPBP TBC1D2B TBCC TBCD TBX21 TC2N TENT5C TERF2IP TES TGFB1 TGFBR2 TGFBR3 TGIF1 THEMIS THEMIS2 TIGD3 TIMD4 TIMMDC1 TIPARP TLE4 TM9SF1 TMA7 TMBIM1 TMEM107 TMEM109 TMEM170A TMEM171 TMEM223 TMEM39A TMEM43 TMEM50A TMEM59 TMEM71 TMSB4X TNF TNFAIP3 TNFRSF10B TNFRSF12A TNFSF10 TNFSF9 TNIP3 TOB2 TOMM7 TOR1A TOR1AIP1 TOX TPRG1 TPST2 TRAF4 TRAF5 TRAT1 TRIM26 TRMO TRMT10C TRMT112 TRPC4AP TSC22D1 TSC22D2 TSC22D3 TSEN34 TTC1 TTC13 TTC38 TUBA1B TUBA1C TUBA4A TUBB2A TUBB4B TXNIP UAP1 UBB UBC UBE2A UBE2E3 UBE2S UBL5 UBLCP1 UBXN2A ULBP2 ULK3 USP11 USP28 USP36 USP45 VAMP2 VCAM1 VGLL4 VNN2 VPS13B VPS26A VPS35L VPS37B VTI1A VWA8 WDR20 WDR47 WIPF1 WNK1 XBP1 XCL1 XCL2 XPC XPNPEP3 YARS1 YES1 YPEL5 YY1AP1 ZBED2 ZBP1 ZBTB20 ZBTB43 ZBTB7A ZEB2 ZFAND2B ZFC3H1 ZFP36 ZFP36L2 ZFYVE19 ZFYVE28 ZNF184 ZNF217 ZNF22 ZNF222 ZNF276 ZNF296 ZNF331 ZNF644 ZNF83 ZPR1
